Paper: PMC7445359
Source: Rummagene, which extracts columns of genes from supplementary tables. Genes are given as human symbols even where the study used another organism, and not in the table's order.

Column: iovs-61-10-37.nxml--Unnamed_0; iovs-61-10-37_s002.docx-0-Gene; iovs-61-10-37_s004.docx-0-Gene; iovs-61-10-37_s005.docx-0-Gene; iovs-61-10-37_s006.docx-0-Gene; and 1 more
Caption: 0.014. And TGFBR3-CDC7 was associated with VCDR (β = 0.014, P = 2.08E-4) only (**Table 3**)  Association of SNPs With Vertical Cup-to-Disc Ratio, Rim Area, and Disc Area From Combined Analyses of Three Etnic GroupsGene8q22ABCA1AFAP1ANKHANKRD55ARHGEF12ATOH7ATXN2CADM2CAV1/2CDKN1ACDKN2B-AS1DGKGEXOC2FLNBFMNL2FNDC3BFOXC1GAS7GMDSHMGA2IKZF2LHPPLMO7LMX1BLOXL1MEIS2PDE7BPMM2SIX6TAP2TGFBR3-CDC7TMCO1TMTC2TXNRD2
Genes (31): ABCA1 AFAP1 ANKH ANKRD55 ARHGEF12 ATOH7 ATXN2 CADM2 CDKN1A DGKG EXOC2 FLNB FMNL2 FNDC3B FOXC1 GAS7 GMDS HMGA2 IKZF2 LHPP LMO7 LMX1B LOXL1 MEIS2 PDE7B PMM2 SIX6 TAP2 TMCO1 TMTC2 TXNRD2

Column: iovs-61-10-37_s001.docx-0-Locus
Caption: date.2,4–10,16,27–31 We identified a total of 52 genetic variants from 35 POAG genetic loci (**Supplementary Table S1**)  Supplement 1
Genes (24): ABCA1 AFAP1 ANKRD55 ARHGEF12 ATOH7 ATXN2 CDKN1A FLNB FNDC3B FOXC1 GAS7 GMDS HMGA2 IKZF2 LHPP LMO7 LMX1B LOXL1 MEIS2 PMM2 SIX6 TAP2 TMCO1 TXNRD2
